Paper: PMC8478000
Source: Rummagene, which extracts columns of genes from supplementary tables. Genes are given as human symbols even where the study used another organism, and not in the table's order.

Column: 41581_2021_Article_483.nxml--HGNC_name
Caption: with CKD69 in the National Human Genome Research Institute–European Bioinformatics Institute GWAS Catalogue (version **1**)  CKD-associated loci under positive selection in primatesBSNDC9CCDC57PLGSP3
Genes (5): PLG, CCDC57, C9, SP3, BSND
